Source: Rummagene, which extracts columns of genes from supplementary tables. Genes are given as human symbols even where the study used another organism, and not in the table's order.

Genes (11): CD19, CD2, CD209, CD4, CD40, CD63, CD8A, CD9, ITGA5, NCAM1, ROR1
Column: 13287_2025_Article_4435.nxml-Table_1-Antibody

Genes (12): CD14, CD24, CD44, CD69, CD81, CD86, F3, GP9, ITGB1, MCAM, PECAM1, PTPRC
Column: 13287_2025_Article_4435.nxml-Table_1-Antibody_1

Genes (9): HDAC10, HDAC11, HDAC2, HDAC3, HDAC4, HDAC5, HDAC6, HDAC8, HDAC9
Column: 13287_2025_4435_MOESM1_ESM.docx-0-Unnamed_0; 13287_2025_4435_MOESM1_ESM.docx-1-Unnamed_0; 13287_2025_4435_MOESM1_ESM.docx-2-Unnamed_0; 13287_2025_4435_MOESM1_ESM.docx-3-Unnamed_0; 13287_2025_4435_MOESM1_ESM.docx-4-Unnamed_0

Paper: PMC12168270
